Source: Rummagene, which extracts columns of genes from supplementary tables. Genes are given as human symbols even where the study used another organism, and not in the table's order.

Genes (61): ABCC8, ADCY5, AOC1, ARAP1, ARG1, ATG16L2, CAMK2B, CARD9, CCND2, CCNE2, CDC123, CDKAL1, COBLL1, DNLZ, DYNC2LI1, EIF5A2, FBXW7, FCHSD2, GCK, GIN1, GLIS3, GPSM1, HHEX, IDE, IGF2BP2, INTS8, JAZF1, KCNJ11, KCNQ1, KIF11, KLF14, MACIR, MED23, MTNR1B, NCR3LG1, NDUFAF6, NUCB2, NUDT5, ORAI2, PAM, PLEKHH2, PPARG, PPIP5K2, PPP2R2C, PROX1, RREB1, SLC2A2, SLC30A8, SLCO6A1, ST6GAL1, STARD10, TCF7L2, THADA, TMEM176A, TMEM176B, TP53INP1, UBE2E2, WFS1, YKT6, ZFP36L2, ZMIZ1
Column: medi-104-e41431-s001.xlsx-S2-Supplementary_Table_S2_FUMA

Genes (59): ADAMTS18, APOC1, APOE, ATP13A1, ATP5F1E, BCAR1, C12orf43, CILP2, CTRB1, CTRB2, EML2, FGD4, FGF6, FITM2, FTO, GATAD2A, GDAP1L1, GIPR, GMIP, HAPLN4, HMG20A, HMGA2, HNF1A, HNF1B, HNF4A, KLHL22, KLHL42, LINGO1, LPAR2, LRRC8E, MANSC4, MAP2K7, MAU2, MED15, MON1B, MRPS35, NCAN, NECTIN2, OASL, PBX4, PEAK1, PRC1, PRELID3B, R3HDML, RCCD1, SCARF2, SNAPC2, SUGP1, SYCE1L, TGFBR3L, TM6SF2, TOMM40, TSPAN3, TSPAN8, TUBB1, UNC45A, VPS33B, ZNF74, ZNF831
Column: medi-104-e41431-s001.xlsx-S2-Unnamed_2

Genes (20): ADCY5, COBLL1, DYNC2LI1, EIF5A2, FBXW7, FTO, GIN1, IGF2BP2, PAM, PLEKHH2, PPARG, PPP2R2C, PROX1, SLC2A2, SLCO6A1, ST6GAL1, THADA, UBE2E2, WFS1, ZFP36L2
Column: medi-104-e41431-s001.xlsx-S3-Supplementary_Table_S3_Genes

Genes (19): C12orf43, CTRB2, FGD4, FGF6, HMG20A, HMGA2, HNF1A, KLHL42, LINGO1, MANSC4, MRPS35, OASL, PEAK1, PRC1, RCCD1, TSPAN3, TSPAN8, UNC45A, VPS33B
Column: medi-104-e41431-s001.xlsx-S3-Unnamed_1

Genes (20): APOC1, APOE, ATP13A1, CILP2, CTRB1, EML2, GATAD2A, GIPR, GMIP, HAPLN4, LPAR2, MAU2, NCAN, NECTIN2, PBX4, SNAPC2, SUGP1, TGFBR3L, TM6SF2, TOMM40
Column: medi-104-e41431-s001.xlsx-S3-Unnamed_2

Genes (20): AOC1, BCAR1, CARD9, CCNE2, CDC123, DNLZ, GLIS3, GPSM1, HHEX, IDE, INTS8, KIF11, KLF14, NDUFAF6, NUDT5, ORAI2, SLC30A8, TMEM176A, TP53INP1, ZMIZ1
Column: medi-104-e41431-s001.xlsx-S3-Unnamed_3

Genes (21): ABCC8, ARAP1, ARG1, ATG16L2, CCND2, CDKAL1, FCHSD2, GCK, JAZF1, KCNJ11, KCNQ1, MACIR, MED23, MON1B, MTNR1B, NCR3LG1, NUCB2, PPIP5K2, RREB1, STARD10, TCF7L2
Column: medi-104-e41431-s001.xlsx-S3-Unnamed_4

Genes (20): ADAMTS18, ATP5F1E, CAMK2B, FITM2, GDAP1L1, HNF1B, HNF4A, KLHL22, LRRC8E, MAP2K7, MED15, PRELID3B, R3HDML, SCARF2, SYCE1L, TMEM176B, TUBB1, YKT6, ZNF74, ZNF831
Column: medi-104-e41431-s001.xlsx-S3-Unnamed_5

Paper: PMC11835089
